Paper: PMC11810782
Gene lists read by software from the paper's tables and supplementary files (Rummagene). Names were converted to human gene symbols, whatever the organism studied; row order is not kept.

Column: 41592_2024_2517_MOESM3_ESM.xlsx-total_database-Gene_names
Genes (1996): RAB23 SLC25A28 DSC3 RPS5 SNX17 HMOX1 RHOBTB3 ECPAS CDC42 MRPS16 UNC13D RALB CCNY ABHD16A IKBIP DCTN2 SLC35F6 SPNS1 AUP1 PLXNB2 ARF1 SEC22B DMD LAMP1 VAMP7 VAPA SEZ6L2 MACF1 TOR1A PCDH7 MRPL19 RALA LSR PRKACA MTERF3 NBEAL1 AAMP PLXNA1 MRC2 BSG CYB5A ALCAM LYN G6PD NDFIP2 ATP6V1E1 CC2D1A PYGB DLD PSMD2 CYB5B NISCH MT-ND2 STT3A ERLIN1 PISD DDX24 STX8 NAPG MRPS24 DLG3 OGDH UQCRFS1 VAMP2 RPTOR MARCKS RPL12 TMEM106B STX4 ATP6V0D2 GPD2 IGF2R HACL2 ALG12 MRPS18A MTOR CTSD TXNDC12 TOMM7 SCO2 GHITM ULBP2 MT-ND1 TMED4 NDUFAF2 DNAJB11 COQ5 SCFD1 CFAP410 RPS11 SNTB2 YIF1B CTSA SAMM50 SRP54 GDI2 CUTA CUL3 PTPRS PTK2 VCL AKAP12 TIMMDC1 SACM1L MARK2 MFSD8 STX12 CD59 GDAP1 GOLM1 NRP1 RAB5B TUFM ATP1A1 ATG9A DIP2A NHERF2 HADHB SLC12A9 PRKAR2A NOA1 TTYH3 EPHA7 MRPS23 TSPAN10 NUCB2 HACD2 SEC31A HTRA2 EBP SLC27A2 PPP1CC PACSIN3 NOTCH2 ACAA2 NHERF1 TMEM177 NUS1 PRKAR2B DHRS1 GOLGB1 FICD ATP5PB CPNE8 SLC25A12 RDH13 NUP153 G6PC3 SCD SRPRA MRPS17 PTGFRN LMBR1 SLC39A9 PIP4K2C MAN2A1 RABGGTA CYB5R3 GNAI1 STX7 KIAA2013 MRS2 RPS6 ABCC1 MARK3 ALG8 PTPRA CCDC167 ERBIN WDR11 STX5 SLC4A11 IGF1R TMEM126B PRCP AKAP9 TENM4 SEC24B RANBP2 HMOX2 LRRK2 GGCX RAB39A DNM1 ODR4 RFTN1 RPS15 SLC20A1 TMEM101 MRPL45 PLCD3 ERAP2 GRINA CTSZ CSK UBE2J2 SMAP1 MRPL21 DDX55 UQCRC1 ERLIN2 YKT6 GXYLT1 ITGA1 YME1L1 C2CD2L MRPS22 SPECC1 COQ7 NOC4L TTC1 TOMM22 VPS13A GGT7 ELOVL5 DOCK8 NDUFS1 COLEC12 CALU ILK GNAO1 EZR DNAJA3 PREP STIM2 RAB24 ALG9 MTDH DPM2 MSH3 MXRA7 CHID1 VMA22 UBA5 SEH1L PTRH2 SQLE CHMP2B NUMA1 MRPL40 COPG2 KDELR2 RAB31 ROMO1 EPS15L1 NDUFA7 ACAD11 SUN2 SPATA31D1 GUF1 CDK1 VEZT CETN2 TMEM135 HSPE1 MT-CO2 INPP5A GOLGA4 TMEM33 DHCR24 MIA3 IDE MRPL34 WFS1 RPL6 ATP6V0C SLC2A1 ATP6AP2 SCAMP3 PTGES2 MRPS2 POMGNT2 TAP2 MEAK7 MRPS15 ERO1A GSDMA NDUFB7 UBXN4 HK1 TMEM41B TMEM165 MAGED1 GOSR1 POGLUT2 DNAJC3 SLC25A21 ARAP1 PSME2 PANK2 CPNE3 EEA1 VDAC3 NUP85 IST1 CLGN HK2 OPA1 AIG1 NUP98 LYRM7 GDI1 CHCHD10 ATP2A3 MIB1 SURF1 VPS26A OR4Q2 HYCC1 FAM162A LAMTOR5 NUP155 REPS1 DNAJC11 PNPLA8 ARHGEF4 DIPK2A UCHL1 ACBD5 ITCH SERINC1 RPL34 PIGG NUTF2 GNAI2 RAB29 NEDD9 VIM RPLP2 CLCC1 EPHX1 DCXR TMED3 SLC30A9 PIP4P1 PEF1 USP6 UFL1 TMT1B RP2 STAU1 EIF4G2 RFT1 FERMT2 PLOD2 RDH14 ATP6V0A2 YWHAB PLCB3 MRPS6 DHODH RIPK1 GAA CADM1 YIPF4 NLN EMC10 TBL2 PODXL GPX8 VAMP4 TMEM161B MRPL20 B3GALT6 BANF1 CDC42BPB ATP1A2 SLC1A2 GALNT7 RAPH1 DAP3 PMPCA COA1 FKRP TMEM11 SI MAN1A1 PCDHGC3 MRPL53 PSMD1 PPM1L PRKCD GAPVD1 AIFM1 RAB9A PRKCA ANXA11 ZFYVE1 GANAB MCAM TCAF1 SLC25A17 RPL21 SCFD2 CD99 MAPRE1 MT-ND4 HSPA9 VAPB ATP11A POGLUT1 SEC61A2 MRPL9 ARHGAP5 PON2 AK6 TXLNG P4HA2 PARL TMEM43 NDUFA5 TLCD1 KIDINS220 SCAMP2 RAN SIL1 SYNGR2 CHCHD6 TMEM229B ZMPSTE24 PSAP SEL1L ATAD1 TIMM50 MRPL51 STX2 MUC16 EPRS1 ARHGAP17 RCC2 SLC25A4 PEX3 TMEM9 USH2A AP1G1 POLDIP2 LRRC15 PRIM1 WASHC5 DPAGT1 SLC38A9 NDUFV1 CHMP4B STT3B ROCK1 SRPRB PAK2 TOR1AIP2 OSTC AGPAT1 ALG6 PDE3B ATP7B CLTC NIPSNAP2 SLC5A6 CHERP SUN1 ROCK2 LMAN1 TEX264 MGARP AKAP8L GOLGA3 STK26 PRKAR1A WDR26 SLC39A14 ATL2 S100A10 NDUFS2 SLC12A4 KPNA6 PGRMC2 SLC30A7 NFXL1 LMBRD1 PGRMC1 KIRREL1 PLIN3 KCNJ3 APH1A FEN1 NUP35 MGAT2 CEMIP2 CHMP2A ECH1 CCDC47 CDK5 GBP1 USP30 CLPP RAB3GAP1 GDPD1 SLC1A3 GLB1 MSN RPS16 PLSCR1 LBR OSBP UXS1 MAN2B1 TMC4 ARMC1 PRKCI EPB41L5 ELOVL2 ANKH SLC29A1 UQCRQ MARCKSL1 EIF5 PIGS RPS23 TMEM115 VKORC1 CYB5R1 SLC25A40 NAPA CDK5RAP2 L2HGDH LIMA1 ATP5MG SRP68 CAPN2 YIPF1 CTNNB1 AURKAIP1 SCAMP4 PIP5K1A KRAS ORMDL3 RAB8B PTPMT1 SCARB1 ENO1 CHMP1A ABCF2 SEC16A RDH10 VPS18 POGLUT3 SYNE2 PNPT1 UQCR10 TNPO3 HACD3 SEC13 MRPL3 PDIA3 RIC8A AKAP1 FIS1 OSBP2 QPCTL CLIC4 GRK6 NUP62 BPHL ECSIT RRP12 CERS6 LRRC59 MRPL44 CEPT1 PTDSS1 GDE1 SQSTM1 ENPP4 MFN2 LCP1 TSPAN31 ITPR2 LONP1 ALDH3A2 ZDHHC15 GALK1 DSG2 RPL10 CTNND1 FAM241B SEPHS1 BLTP2 NPC2 MRPS27 SRC MRPL16 FAR1 ATP2B4 CHCHD3 MRPL24 EPN1 VANGL1 ATP6V1F GNA11 RAB11FIP1 RPS17 HSD17B11 TMEM106C EMD IMMT CNNM4 NENF SDF2L1 ARV1 PPP2R1B COX11 SEC62 PIGU KPNA2 FRS3 GALNT2 DLAT GOLGA5 GNB1 RAP2B EI24 OSBPL3 ATP1B3 TKT TOM1 GYS1 SNAP47 ATP4A DHX30 MRPL47 ARMC10 RRBP1 RPN2 CHDH RAB5C PI4K2B EEF1A1 EXT2 AP3D1 SELENOS ABCB1 POR CLIC1 NF1 ALDH18A1 SLC2A13 DNAJA1 STXBP2 STXBP3 HINT2 DIAPH1 CHCHD1 NDUFA10 ACAD9 RDH11 PIGL VPS35 NDUFB1 LANCL1 HIP1 KRTCAP2 TRIP11 CDIPT SLC46A1 PMPCB GBF1 RPN1 P4HA1 OR5AU1 PTCD3 COASY GNAS NDUFB10 STAB2 NDUFS4 ERAP1 HCN3 BAX XXYLT1 TMEM97 KTN1 MICU2 EMC6 NECTIN2 GLT8D1 ABCB7 FKBP8 SLC44A1 AIP CLTCL1 NDUFV2 HFE ARL1 UQCC3 LMNB2 RAB34 TMED9 HECA XPNPEP3 DNAJC19 WDR48 S100A9 FOXRED1 SLC33A2 MAEA RAB14 SURF4 ADAM10 ESYT2 CD63 RPL27 BRI3BP UBQLN2 RAB10 NDUFS6 LRIG1 PXMP2 SDF4 SLC5A3 DHRS7 SCARB2 CAMK2G ITPR1 NUP210 TMEM109 ADCYAP1R1 COMT TECR GRPEL1 JUP GLE1 TMEM230 NCEH1 REEP5 RNF170 HLA-C ARF6 SNX6 REEP3 PHKB SNAP29 DDRGK1 RTN1 MRPS26 PRKAG1 NSFL1C PARD6B TSPAN6 EMC4 ENTPD7 BAK1 CANX SMDT1 LPCAT3 SLC25A24 PIGK MRPS34 TMUB2 PAICS ATAD3B AP2A2 NUCB1 SLC7A2 LRRC57 CD151 GAPDH MOSPD2 UBIAD1 TGOLN2 FECH AIMP1 TIMM17A VPS29 CATSPERT COG3 ABCC5 MAP2K2 SSR1 SLC25A22 MRPL50 RPS3 MARVELD1 SORT1 GOLGA2 RPS15A VMP1 MRPL55 COX20 BASP1 COX7A2 SAR1A UBE2J1 FUNDC2 RAB7A MYADM PEX11B ITGAV KCTD12 RAB43 VAC14 KIAA0319L BCS1L NAALADL2 GNPNAT1 MPP1 RANGAP1 PPP5C CERS2 LETM1 MYO18A DSC2 SLC16A1 CLN5 FASN PTPRF CKMT1A MRPS30 HSD17B12 USE1 DYM DERL1 SLC35A5 SHISA2 MRPL22 FIBP NUP50 TAB1 TMEM41A MINAR2 RRAS MAGT1 ATP5F1C LCLAT1 PRKACB RHEB RHOG LAMTOR3 BZW1 YIPF2 COPB1 GNPAT B4GALT3 RUVBL1 HSPA5 NDUFAF1 NECAP2 AP3B1 ANO10 SEC61A1 GLDC PKN2 YRDC NDUFA12 RAB18 TM7SF2 TMEM38B HSP90AA1 PIGO CNNM3 COX5A RHBDD2 HCCS ATXN2L LDHB NRDC VRK2 GNG10 UQCRC2 ATP6V1A SYVN1 MAPKAP1 PLOD1 NMT2 FAM120A SIK2 SSR3 P4HB MPDZ ICMT PPM1G PALM RAB36 NDUFS5 C2CD2 POFUT4 BCL2L12 TRAP1 ANKRD46 VASP COPG1 AAAS ANO8 UBE2I MAN1A2 RHOT2 DNAJC1 DLST COPA NDUFA11 ATAD3A VTI1A TJP2 CRK SELENON PAF1 SLC4A7 ELOVL1 MTA1 PALS1 ATP6V1H TIMM17B SEC63 GNAI3 AASS MRPL38 NOMO1 ARFRP1 CTNNAL1 NDUFAF4 SH2D3C MRPS9 PKHD1 YIPF6 MPC2 NNT PIK3C2A DPM3 MIA2 NUP188 NME4 ACADM TXLNA CAPNS1 ATP1B4 HSDL1 CMTM7 IGSF8 GPAT4 MBOAT7 EMC8 MRPL54 SLC1A4 TPBG MRPS11 COX15 RETREG3 NAXE RAB39B DHRS7B SLC35F2 DNM2 NUP107 GPM6B NUP42 NEU1 MRPL41 SLC35E1 RHOC NUP54 OSBPL11 PTDSS2 DTNB ARMCX3 FAM8A1 AGTRAP MRPL12 CD9 MT-CYB NIPA1 PSMC1 TARDBP DNAJC9 MRPL28 STRN3 SFT2D3 DLG1 UBAC2 RAB17 NCKAP1 TMEM258 MYO19 NMT1 ESYT1 EPS15 VPS13C TRAPPC3 HAS1 MRPL13 ADD1 GLMP NDRG1 GNA13 FAT3 ACADVL ERG28 DOLK CPOX SLC25A15 SDHB OGFOD3 MTX2 ARL6IP5 SNX1 MDH2 SGPL1 RAP1GAP CLCN3 ARAP3 PVR ABCB6 LRRC8A LRP12 CNN2 RAB6B TELO2 CNIH4 AURKA ABCB10 ATP5ME PTTG1IP MRPL23 DST CLASP1 CAPZA2 WLS RACK1 PYCR1 APOOL SEC11A FADD TMEM245 TMBIM6 SLC33A1 MSMO1 NDUFA6 SLC38A1 PARG LAMP2 LRP1 CYRIB CXADR BPNT2 ZFPL1 TMED2 TMEM87A KGD4 TOR1AIP1 CDH2 FYB2 MRPL48 PTK7 RTN4 COX7A2L RPS28 JPH1 TOMM20 CALR MMGT1 EPB41L2 MRPS25 STX6 DERL2 GLCE ZC4H2 RAP1B UBE2D3 COXFA4 TNFRSF10B PTPN1 OR8S1 PIGA DHDDS GORASP2 WASHC2C ERGIC2 INPP5K DPM1 SNX27 GADD45GIP1 CLN6 PEX16 VAT1 TCTN3 ANXA7 PLOD3 CKAP4 ATP5PO AP1M1 DBNL RAB8A LMF2 PEX14 ARFIP1 DPYSL2 UQCC1 PREPL SEC23IP CCDC51 PSMD12 S100A8 ARF5 TRIM23 PIK3C3 TRIM27 ANKRD27 MLEC GRB2 AGPS CLASP2 PPT2 CDKAL1 SSR4 ATP6V1G1 TMEM161A VTA1 MON2 USP14 AP2M1 SLMAP KCNS2 COX4I1 ATP5MC3 CANT1 SPAG9 GNB4 GNG5 ANXA5 CLDN12 IER3IP1 CYC1 GPR180 SLC25A6 SLC19A1 TUSC2 MRPS7 ATRN DCD SCCPDH TMTC3 LY6E SLC37A4 MPV17 MESD CD47 SMPD4 TMCO1 ATP13A1 SLC35B4 ATP13A3 CD81 FNDC3A STARD3 VDAC1 ABHD6 PDIA5 DNAJB14 TMEM179B NDUFA9 FLAD1 GNB2 SEC23A PACC1 BNIP1 RCC1L INSR MPP2 DPY19L1 MRPS31 PIN4 TM9SF1 ITM2B TJP1 HM13 RINT1 CS ANKLE2 DNAJC10 PACSIN2 ACP2 EMC2 C2CD5 DHCR7 CYP51A1 STX3 LRRC1 LMAN2 PKMYT1 FIG4 LRPAP1 FKBP10 SCRIB CHMP5 HCN1 ACSL1 SEC23B ATP5MF TMEM14C ABCD2 DNAJC16 SLC25A1 BCAP29 ARL2 TMEM65 ATP1A3 TOMM34 LLGL1 SPTLC1 EPPK1 YES1 OSBPL9 CUX1 SCO1 ATP1B1 TMEM14A MRPL43 USP19 GORASP1 CYP20A1 TMEM201 APOO TMEM192 SLC9A6 AGK NDUFA13 FLVCR1 MRPS10 PHB2 BEGAIN ETFDH SRP72 RAB11A CPNE1 NUP133 SPAST HYOU1 MTHFD1L GNAQ ACBD3 RAP2A CHP1 KLB ATP12A GLG1 PLP2 COQ9 GET1 KCMF1 ABCD4 KIAA1549L P3H4 IQGAP2 LEMD2 YIPF3 DDX46 HLA-B TSC2 SDHD FLOT1 NAE1 RETREG2 TLN2 TXNDC15 PIK3R4 GPRC5A GOLT1B MGST3 GOLGA7 HMGB1 AP1B1 UQCRB LAMTOR2 CAP1 PI4KA PNPLA6 MIGA1 TOMM40 SFXN3 JAM3 CERS1 ACACB CELSR1 MRPL11 LRBA ERP29 ATP2B1 SCP2 DAGLB COQ3 RAB11B TENM1 FUCA1 GHDC MYH14 HSD17B7 CERS5 COX6C HTT DYNLL1 LAMTOR4 ALG11 LMAN2L COQ8A GOT2 NDUFS3 EHD1 ABCA12 TOM1L2 C1QBP AP3M1 DNAJB4 ALG5 TEX261 SOD2 PPIF GIPC1 LPCAT1 ENO2 NDUFB3 TMEM59 SNX25 PTPN11 LSS PRPH AP2A1 OS9 SUCLG2 SYMPK RAB3B VPS28 NPLOC4 QRICH2 ATP5F1A CPT2 MAPK3 MYO1B CAD AP2B1 GOLPH3L GOLIM4 ERGIC3 TIMM13 CLCN7 MRPL37 TM9SF2 SDHC NDUFS8 BAIAP2 GALNT1 SLC26A2 PRKD3 CTTN MAP2K1 POFUT1 ARCN1 HSD17B10 ACSS3 HS2ST1 DNAJA2 CSNK1D DNM1L OCRL LDB2 EHD4 CISD1 MFF FKBP2 SLC1A5 IQGAP3 TMEM126A PHKA1 LRRC8C RAP1A RAB2B DCST1 APLP2 ATP5IF1 ITPR3 NDUFB9 ARF4 ANO3 STXBP1 PSMD7 ATP5F1D AFG3L2 LEMD3 RAB21 ABCC4 GSR MFN1 SELENOT RPS21 RUFY1 SFXN4 HEXA AKR1A1 PSMD3 DDOST ATL3 MRPS21 NUP93 MRPL49 ASPSCR1 TIMM23 CAVIN1 UBXN8 NDC1 NDUFA8 SNAP23 ATRAID HSPD1 MYOF MTCH2 COX16 RPS8 UQCC2 SPTBN1 DCTN1 MITD1 RAB35 TPP1 RDX VDAC2 HIP1R SDCBP JAGN1 WASF2 M6PR RAB2A PTP4A2 TMEM70 EMC7 ARHGEF2 DEGS1 TXN2 TBCD TMEM205 RUSF1 LDLR NDUFAF3 SLC16A10 IRS4 CYP46A1 TLR7 MTG1 CCDC134 DHX34 MPV17L2 ITGA5 VMA12 HSPA6 STAU2 STX18 TRAM1 OR56A4 SCN10A CHMP6 ERP44 COLGALT1 BIRC6 DDX21 ACSF3 SOAT1 ENPP1 PGAM1 LAMTOR1 SLC25A11 SEC22A BIN1 ATP6V1C1 HERC1 POMK ABHD17B WARS2 NPC1 RPSA YIF1A MGST2 ULBP3 OXA1L MRPS5 GPRIN1 COPB2 RAB33B TSPAN14 ABCA13 RCE1 ACSL3 CD276 MRPS28 CISD2 EGFR MRPL15 GIGYF2 TRPV3 CUL1 ECE1 SLC25A5 APP FAM20B LNPEP LMNB1 RHOT1 SEC24C RNF5 RPIA SHMT2 GRPEL2 CAT RABAC1 ANXA1 LRPPRC AHCYL1 SLC12A2 KPNB1 RPL18 CAMLG QSOX2 GOLPH3 LYSMD3 ATP6V1D MTX1 CMTM6 EWSR1 RAB5A SLC12A3 MTCH1 TMUB1 GPI DSEL B3GLCT HAX1 PAFAH1B1 P3H1 SORD RAB1B RMDN3 TMEM50A ARL3 TMEM167A PPP2R1A NDUFA2 ACTN1 PTPRK PPIB ATP2A2 TMEM209 HRAS CNP LEPROTL1 RAB4A SLC27A4 SLC7A1 SAMD8 PSEN2 CLPX CDK4 DNAJB12 PARP16 NUP58 MYO6 EXT1 ALG1 MRPL39 VPS54 ALKBH7 PRKCSH DNAJC13 FDFT1 PPP3CA EFR3A SLC25A13 ARFGAP1 ERMP1 HLA-A WDR83OS MFGE8 KIF5B RAB3GAP2 SLC75A1 GABRR3 GCAT OR2F1 AP3S1 UTRN PDZD8 MUL1 TMX2 ANKFY1 GRIN2D IQGAP1 OSBPL8 NAGPA RER1 YIPF5 GLUL CTSB MTMR1 ATP6V0A1 LPCAT2 TMED10 TP53I11 TPR SMPDL3B POM121C DSG1 UBR4 GSK3B MCL1 GET3 RPS26 MAGED2 JAK1 CAPN1 SUSD2 FADS2 BLTP1 SPCS3 TMED5 PICALM ATP5PD CDC50A STOM EMC1 ADAM15 TMF1 GNG12 RPS13 SPCS2 ERAL1 SLC35B2 RUVBL2 C5orf15 MRPS35 CLPTM1 ATP6V1B2 BBS9 SDHA GLIPR2 GOSR2 SYNE1 SLC7A5 SH3BGRL ABCB8 UBQLN1 OSTM1 GPRC5B SLC39A7 TSG101 EPB41L3 STOML2 CD320 GPR107 SFT2D1 PPOX PPP2R2B GRIN1 MT-ND5 SNX2 VKORC1L1 OCLN PPT1 CPD HSD17B8 AP1S1 FYN DHFR2 PRNP COX6A1 HEXB DGAT2 F11R FLNC PIGT NCSTN QTRT1 CACNA2D1 SUMF2 ITGA6 CORO1C EIF4A1 SLC35F1 HADHA GBA1 LMBRD2 MANF MAN1B1 B4GAT1 SLC4A2 SH3GL1 NDUFB4 TFG BSN DIABLO PDAP1 PIGM HSPA1L CTNNA2 DENND5A STIM1 ERC1 PANX1 GAK ZW10 STX10 TMEM214 RAB13 INTS2 ATP2C1 ADD3 MRPS18C CASK PRDX5 SELENOI DDX1 TMPO TIMM44 SRPK1 STK24 TMEM259 ASPH LMNA UGT8 NDFIP1 TMX3 CLU MTFP1 PTP4A1 TMX4 MRPS14 PRDX6 CNPY2 PI4K2A CLPTM1L ITGB5 LRTM3 HIGD1A ABCE1 RAP1GDS1 BTN2A1 SEC61G NRAS FAT1 COA3 SLC30A5 TIMM22 SLC11A2 HNRNPLL MCU SPG21 CHST14 TMEM256 PLD3 SLC2A14 SLC25A19 MRPL32 ATP6V0D1 EIF2B1 IL18R1 SEC61B PCYOX1 RAC1 MOGS NDUFS7 ATP7A SV2A CLINT1 ATP5F1B SLC24A1 ME2 TAP1 TM9SF4 BCAM NKTR TMEM147 ATP2B3 SMIM11 MAOA CPT1A OGT B3GAT3 TOMM70 RBM15 NIBAN2 ANXA4 GPHN ADAM9 BCAP31 TSPO ANO6 NCLN ADAM17 MRPL17 PREB EXOG RAB32 ATP11C FDXR AMFR MBLAC2 BID VAMP8 HSP90B1 SLC27A3 ISCU TMT1A DOLPP1 RAB6A ABCF1 CARMIL1 BBC3 HIGD2A REEP6 SLCO2B1 SLC25A10 SLC18B1 ATP6V1B1 LAPTM4A DAG1 TMEM63A STEAP3 CYB561D2 VCP TFRC NAT14 SSR2 RTN3 ARFGEF3 NUBPL PEX11G PDCD6 ADI1 NDUFB6 MT-CO1 DNAJA4 PITPNB FKBP1A SDCBP2 COG8 ATP5MK SLC25A20 GRN COPE TOMM6 EXOC7 KHDRBS1 DRG1 KLC2 SLC39A1 DSP ECI2 LPGAT1 RAB1A NUP205 RAC3 NPTN ABHD12 SEC24A SFXN2 CFL1 ATP6AP1 MRPL2 LSG1 SYNCRIP RACGAP1 MTNAP1 VPS25 NBAS EXD2 APMAP TMX1 HSP90AB1 ARHGAP33 TMCC1 RPS24 ITGA2 TM9SF3 CPNE2 VPS4B VTI1B SYP PARK7 MELK STMN2 SPTLC2 PRAF2 CTSC ALDH16A1 COPZ1 EPHA2 MAVS REEP4 NCDN KARS1 RPS29 PRKCB MT-ATP6 SCAMP1 EEF1G MGST1 REEP2 USO1 MICU1 FADS1 PGAM5 RETSAT MPZL1 CAMK2D TIMM29 VPS26B GNG13 ZFYVE16 RNF13 AP2S1 SFXN1 CTNNA1 SLC6A15 SNX5 RAB12 LIN7C TMEM184C LYPLA1 ERBB2 MAPK1 ITGB1 DHX37 MACO1 HSPA13 TSPAN13 ACSL4 MRPL4 DAD1 NSDHL DNAJC5 CYCS HGS SLC3A2 PIK3R2 MRPL52 ERGIC1 YWHAH TMEM132B SERPINH1 MRPL10 PRDX3 PDIA6 SLC44A2 SLC38A2 ATG4B TP53 GPAA1 PSEN1 COMTD1 BCL2L13 RRAS2 UNC93B1 TMED1 KDELR1 PPA2 RAB3D MRPS18B FLOT2 ABCD3 MOSPD1 FITM2 MRPL46 VPS45 STRN TENM3 RPS14 PDHB MRPL14 MRPL58 TLN1 TYMS MRPL1 MGAT1 NGEF EMC3 HUWE1 TAMM41 SFT2D2 MRPL33 SYAP1 SIGMAR1 HSPA8 RANBP9 SLC39A10 SLC25A3 NCAM1 MTPAP FUNDC1 PSMF1 CDS2 INTS1 RHOA CLN3 MRPL18 TIGAR

Column: 41592_2024_2517_MOESM3_ESM.xlsx-Plasma_Membrane-Gene_names
Genes (566): CORO1C GOLPH3 ATP7A PTPRS ANO3 BSG ATP6V0D2 EZR PI4K2A STX4 ATRAID LY6E DTNB MYO1B SYNE2 ACSL4 HLA-B PRKACB OR5AU1 WASHC2C CAVIN1 ALCAM SLC39A14 MIB1 ATP11C PIP4P1 TMEM161B FLOT1 ROCK1 ADAM9 PDIA6 DIAPH1 CARMIL1 ABCC4 S100A10 NAE1 DNM1 RP2 PIK3R2 CPNE2 ATP6V1B1 SLC12A2 GNA13 WASF2 YWHAH RAB39A ANO10 CATSPERT RAC1 TFRC CAPN2 SMPD4 SLC39A1 FADD SDCBP2 LYPLA1 RAC3 LMBRD1 ANXA5 GBP1 CLN3 KIAA0319L MPDZ HCN1 NKTR RABAC1 EPB41L5 IGSF8 ADD1 CPNE1 CTNNA2 AP2A1 LAMTOR1 IQGAP1 EIF5 SEZ6L2 ATP6V1B2 PLXNA1 NHERF1 SYMPK MSN SNX5 CDK5 EPN1 RRAS LRIG1 RIPK1 C2CD5 LANCL1 BLTP1 SLC1A2 GNAI2 HLA-C SEPHS1 OR2F1 GSDMA SDF4 EPS15 RAPH1 ENPP1 ATP2B4 DST UBE2D3 STXBP2 CD320 RPSA OCLN EPHA2 EPPK1 CAPNS1 TMEM59 FYN DBNL MYOF TMED1 ATP1A1 SH2D3C VEZT IGF1R NRAS VANGL1 TMEM65 SYAP1 PPP2R1A KCTD12 EHD4 RIC8A SLC4A11 HYCC1 PTPN11 CSK CAPN1 DSG2 RAP1A AHCYL1 AP2S1 GPRC5B PRKCD GPRIN1 RCC2 WLS SNAP29 PCDHGC3 SLC1A5 SLC2A1 FAM120A SUSD2 PACSIN2 CMTM6 PRNP S100A9 FKRP LCP1 EPHA7 NHERF2 MELK SCN10A HSPA6 LYN CEMIP2 SH3BGRL GNB1 PTP4A1 RDX ABCC5 ATP1B1 ITGAV RANBP9 CDIPT TMEM147 OSBPL3 ENO1 PARK7 TLN2 SLC3A2 EPS15L1 PTK2 MPP1 COMT CTNNB1 USP6 ATRN ITGA6 IRS4 P4HB SLC46A1 SLC19A1 SLC27A2 DSG1 CDC42BPB INPP5A CAD SLC5A3 CLASP2 NPTN ATP12A GNAI3 NRP1 RAP1B GNG10 KARS1 SLC44A1 GPRC5A LRP1 ARAP1 ABCC1 SLC11A2 GOT2 DAP3 ESYT1 EEF1A1 SLC4A2 FLOT2 SLC9A6 YES1 PACC1 BASP1 OR56A4 SRC SLC2A14 RAB8B CLCN3 SLC24A1 ABCB1 SLC29A1 HMGB1 DSC2 RAB11A ATP6AP2 DNAJA3 NEDD9 UTRN ABCB6 AURKA NCAM1 NEU1 MARK3 ARHGAP33 RAB3D TCAF1 RACGAP1 CPNE8 DAG1 CLDN12 JAM3 DLG1 SIGMAR1 KLB PRKCA TTYH3 BLTP2 PVR ACTN1 CHP1 RALA CD63 GNAQ NUMA1 ERBB2 TPBG TMUB1 TMEM63A ARHGEF2 PIK3C2A APP PRKAR1A TGOLN2 SLC1A3 TLN1 PIP5K1A SLC2A13 ADI1 RAB3B TJP2 NAPA EXOC7 EIF2B1 ESYT2 PI4KA MTMR1 PARD6B PALM EHD1 CLIC4 VAPA GDE1 RNF5 DNAJC5 FAT1 PACSIN3 RFTN1 ATP6V1G1 ITGB1 TSPAN14 GPM6B ROCK2 CPNE3 LAMP1 KCNS2 PTP4A2 DCST1 ARF6 PALS1 DIP2A USP14 TMEM43 SLC4A7 INSR GNG5 OR4Q2 CTTN PKHD1 STOM TMED10 VCL KCMF1 ILK GNAI1 GNA11 DNAJB4 CCNY ATAD1 RALB HSP90AA1 GPR107 LIN7C EWSR1 RHOC APLP2 GABRR3 SORT1 ERBIN SCFD2 VAMP8 AIG1 DSP SLC16A10 RAB18 CRK OGT PTPRA QSOX2 LMBRD2 ENO2 MAPKAP1 GNG12 ULBP2 CDC50A AP2B1 GNAS STXBP3 CTNNAL1 ATP1B3 RAB5A NDRG1 CTSB RAB35 FASN PRKAR2A RAB8A KRAS STOML2 C2CD2L AP2M1 COPB1 VMP1 SLC12A3 ANO8 EPB41L3 SLC38A2 S100A8 ITM2B NIPA1 PSEN1 YIPF3 CD59 DSC3 PHKB ATP2B1 NECAP2 SLC7A1 PDAP1 OR8S1 GNAO1 VIM MBLAC2 SMAP1 CKAP4 TJP1 F11R SLC16A1 PLSCR1 VPS28 RAB13 AKR1A1 FERMT2 CTNNA1 LIMA1 RTN4 UBQLN1 RAB23 LRBA SCRIB LSR ABHD17B BIN1 RFT1 SLC26A2 GSK3B VDAC1 CPD NECTIN2 MACF1 SPTBN1 ANXA1 RAB2B ENPP4 ECE1 GRIN2D LRRC8C DOCK8 PICALM IDE TENM4 PI4K2B PTPRK PCDH7 PLXNB2 TBCD ADD3 ATP5F1A RAB5B PHB2 LYSMD3 HSP90AB1 ATP1A3 RABGGTA CNNM4 CD9 MAGED1 EGFR ATP2B3 RAB29 STX3 SLC38A1 CAMK2D HAX1 EPB41L2 LPCAT1 CLIC1 ATP1A2 RAB9A DRG1 TKT MAEA NCEH1 CSNK1D DLG3 BBS9 ANKRD27 USH2A NOTCH2 VAMP2 TXNDC15 RRAS2 RHOA MYO6 HSPA8 ARHGAP5 TLCD1 HLA-A KIRREL1 ZC4H2 DNAJC9 TENM1 RAB39B YRDC CANT1 CELSR1 CADM1 GNB2 C1QBP EFR3A CUL1 LDLR SLC7A2 AAMP ATP4A CTNND1 CFL1 IQGAP2 CAP1 PPP3CA MARVELD1 HSPA1L LPCAT2 MAGT1 CASK FLVCR1 ADCYAP1R1 ATP6V1E1 SLC7A5 CXADR PRKACA ARL6IP5 NF1 SLCO2B1 HM13 STAB2 AP2A2 GRIN1 NISCH GLUL ARHGEF4 HFE LAMP2 ULBP3 SLC30A5 SMPDL3B AKAP8L DMD GPHN JPH1 LRRC8A CNNM3 RAB5C HTT MUC16 LNPEP RACK1 ANO6 ARAP3 PRKAR2B HCN3 GNG13 HRAS CD81 SLC12A9 ITCH MARK2 SLC39A9 NCKAP1 CDC42 SI PODXL SDCBP ERC1 DAGLB SLMAP CDH2 ATP11A TENM3 SNAP23 IQGAP3 PPP5C RHOG PANX1 ADAM10 ATP6V0A2 MARCKSL1 SLC5A6 STIM1 CD47 VASP SCARB1 PHKA1

Column: 41592_2024_2517_MOESM3_ESM.xlsx-Endoplasmic_Reticulum-Gene_names
Genes (546): TRAPPC3 PSEN1 CLN6 STX18 PRKCSH CYB561D2 MIA3 SLC25A17 VKORC1 SERPINH1 RAB1A RPL27 ZFYVE1 MGST3 CAMLG TMX3 PDIA3 USE1 TMEM147 SEC63 STAU1 POGLUT1 SEC62 UBA5 CKAP4 TMED9 GGCX OSBPL8 PIGG TMED1 ALG5 DNAJC3 ACSL1 B3GLCT PIGU P3H4 ESYT2 SLC30A5 PIGS HSD17B12 CERS5 PEX3 SEC22A PREB RAB3GAP2 RPS24 SEC61A1 PEF1 KDELR2 NPLOC4 PARK7 SLC37A4 RDH10 AIMP1 RETREG2 IER3IP1 DAD1 GHDC UBQLN1 EMC4 SELENOS PIGL PTGFRN SMPD4 PIGO TAP2 ERAP1 EMC1 SELENOT DOLPP1 RAB2A RHEB TMTC3 SHISA2 SEC23A RAB21 RDH14 SCFD1 EMC6 ELOVL2 JAGN1 LMAN2L ALDH3A2 TM7SF2 BCAP31 VRK2 DHRS1 DLG1 RPS29 MOSPD2 CNPY2 BLTP1 G6PC3 CERS6 ABCB6 ABCD4 LPCAT3 TMEM109 TMED10 RPS6 SEC61G ESYT1 ECI2 KTN1 TMED5 MMGT1 ATP6AP2 PKMYT1 ABCD3 SGPL1 ERP44 EBP MOSPD1 NCLN CDKAL1 SSR4 SDCBP PPIB SEC13 OSBPL3 PTDSS1 MBOAT7 DHDDS HMGB1 VMA22 FAR1 SEC24B NCEH1 ZMPSTE24 VMP1 SLC39A7 SPTLC1 SAMD8 SRPRB LPCAT1 MUL1 ALG8 YIF1B NOMO1 HSPA13 HMOX2 CALU TMCO1 SDF2L1 PEX14 PSMF1 DPM1 NUS1 MGST2 LSS UNC93B1 AHCYL1 STIM1 GPAT4 MTDH APH1A DEGS1 GIGYF2 PTPN1 FKRP ICMT MACO1 P3H1 CLU ECH1 RPL34 CAVIN1 SEC24A MLEC SRPK1 ELOVL5 TMEM214 HACD2 HTRA2 TECR PIGK TMX1 TOR1A VMA12 UBE2J1 MAN1B1 GET3 PKHD1 DGAT2 LBR ALG6 DERL1 ERGIC3 SIK2 MINAR2 LRRC59 SACM1L RRBP1 SLC39A1 ACAD11 TMEM33 SPCS3 PLOD3 POGLUT3 TMEM135 TMED2 BNIP1 FKBP2 ABHD12 FADS2 ITPR3 FITM2 VAPB SCP2 GPI RPL6 LCLAT1 RAB3GAP1 DNM1L CEPT1 EMC10 RAP1GDS1 PANX1 LMAN1 PPOX SYNCRIP ATL3 PDZD8 CALR RAB9A VAT1 POMGNT2 SEC22B RETREG3 CISD2 SPAST RNF5 OSBP PTDSS2 SRP72 AKAP8L SSR2 ITPR2 AUP1 CANT1 VAC14 CNIH4 CERS2 RNF170 ERGIC1 RAB10 ATAD1 SOAT1 NPC2 DERL2 GLUL DPM2 UBIAD1 NBAS CCDC47 SORT1 LPGAT1 RTN1 TP53 FADS1 AGTRAP BCAP29 BLTP2 LRRK2 VAPA ZW10 ACSL3 JPH1 APOO SERINC1 NUP210 RAB2B RINT1 EI24 DNAJB12 ARL6IP5 PEX11G USP19 YIPF5 ATP2A2 ATP7A RPS21 ALG9 SURF4 ERG28 LYPLA1 UFL1 C2CD2L PLD3 ARV1 DDRGK1 TMEM258 UBE2J2 NENF SEZ6L2 FICD GNPAT SIGMAR1 RPS23 LRBA CYB5R3 TMEM106C P4HB RPN2 ATP6AP1 EMC8 PEX11B INPP5K SEC11A ITPR1 TOR1AIP2 PXMP2 WLS ELOVL1 SSR1 XXYLT1 TMEM14A SLC27A4 WDR83OS PGRMC2 RPS28 CLCC1 SCD UBXN8 SRPRA RTN4 GORASP2 MAVS ASPH CHP1 TMX2 TMEM97 LSG1 SEC23IP LMF2 SEC23B ORMDL3 YIF1A MIA2 SAR1A DPM3 SEC31A HLA-A CHERP BSG ARMC10 ULBP2 SEC16A HLA-C EPHX1 SLC27A2 PEX16 ATP13A1 SLC30A9 SIL1 OS9 ANKLE2 RPL10 TMBIM6 WASHC5 VKORC1L1 EXT2 COLGALT1 MGST1 PIGT PLOD1 SUMF2 AGPAT1 SQSTM1 STT3A RPS26 HYOU1 GANAB NSDHL POGLUT2 PRDX5 RPL21 ECPAS RTN3 LRRC8C CYP46A1 PARP16 HM13 TMEM38B DNAJC1 REEP4 CERS1 TAP1 RAB18 VPS13C MANF MOGS DPAGT1 HSD17B11 VAMP7 CYB5A REEP5 SLC33A1 TMEM259 SRP68 ANXA7 DNAJC10 FKBP10 OSTC SPCS2 HMOX1 ATP11A ERMP1 POMK ABCD2 DNAJA1 KPNA2 PNPLA6 MBLAC2 DHRS7B RNF13 RDH11 KRTCAP2 ALG1 SELENON ERAP2 CDIPT SELENOI REEP6 SEL1L PTP4A1 MSMO1 PITPNB TLR7 CLGN SRP54 WFS1 AMFR TRAM1 STT3B DNAJB11 UBAC2 RCE1 HSD17B7 ATP2A3 LPCAT2 VPS13A HSPA5 ATP11C HACD3 LMAN2 FDFT1 CYP51A1 EMC2 ERO1A SQLE CLPTM1L TBL2 GOSR2 PIGA ATG9A GET1 LMBRD1 PI4K2B AGPS DHRS7 DOLK KDELR1 STAU2 PNPLA8 POR SEC24C TMEM43 UGT8 PDIA6 TMED3 ACSL4 HLA-B RPL18 SLC35B4 ALG12 MFF SEC61A2 FIS1 STIM2 IKBIP ACBD5 HACL2 PDIA5 GDPD1 GPAA1 LRPAP1 SYVN1 CANX MESD CTTN ALG11 EMC7 DDOST EGFR MAGT1 ATL2 POFUT1 DNAJB14 RETSAT TMT1B UBXN4 SSR3 POM121C NUCB2 ATG4B P4HA1 VCP TMED4 SEC61B DHCR7 ERLIN2 PSEN2 PIP4K2C TMT1A TMEM41B P4HA2 SPTLC2 EXT1 REEP3 UCHL1 PGRMC1 ERGIC2 TFG TEX264 ERP29 TXNDC12 PIGM PAF1 DHCR24 RPN1 EMC3 MTOR DST PDCD6 ERLIN1 CCDC134 TMCC1 HAX1 HSP90B1 PLOD2 TTC1 HADHB CAT APP CDS2

Column: 41592_2024_2517_MOESM3_ESM.xlsx-Golgi_Apparatus-Gene_names
Genes (281): SNAP29 TMED9 RAB8A GLIPR2 ZDHHC15 TM9SF4 BIRC6 KPNA2 SORT1 RAB2A RHBDD2 VAMP7 YIPF2 AP3M1 TMEM167A RAB1A RABAC1 YIPF5 SLC11A2 GOSR1 STX18 PREPL RTN3 MGAT2 LYSMD3 PIK3C2A UXS1 LRP1 VAMP4 ABCB6 CSNK1D ERGIC2 ARF5 APH1A STMN2 POFUT4 MTOR MAN1A1 RAB10 LRRK2 B4GAT1 NDFIP1 ATP7B STK26 SEC16A PI4K2B B3GALT6 SYAP1 RAB33B UBIAD1 AP1S1 DNM1 KIAA0319L VPS54 YIPF3 GNPNAT1 FNDC3A PITPNB TMEM230 SPG21 NDFIP2 NRAS GOLIM4 APOO RTN1 RAB29 ARAP1 LRBA GOLPH3 RAB36 NEDD9 ERC1 SACM1L ARFGAP1 GBF1 GOLGA2 KDELR2 CANT1 GOLM1 B3GAT3 CLCC1 AIMP1 DBNL ARHGEF2 AP1G1 TMED2 LPCAT2 STX12 VPS13A RHEB RER1 SLC39A9 GOLGA5 NSFL1C ABCA12 AP3S1 CALU ITM2B ARL3 PLD3 LRPAP1 WDR11 EXT1 TMCO1 ADAM10 HRAS VTI1A GPR107 AP3D1 COG3 RAB6A SLC39A7 HS2ST1 MOSPD1 YIF1B WLS B4GALT3 RAB21 AP1B1 GOLT1B AP3B1 DENND5A GOLGA3 MMGT1 DNM1L PTGFRN RAB14 SYNE1 OSBP TRIP11 TMEM115 STX5 ERO1A MAN2A1 YIPF6 GORASP2 FKRP PTGES2 GALNT2 COG8 YIPF1 ARCN1 TGOLN2 DIPK2A LMAN1 RRAS2 PKMYT1 GNAQ LMAN2L RAB6B LLGL1 QPCTL SLC30A5 AP1M1 RAB34 FAM20B VPS45 SURF4 GRB2 NUCB2 AGTRAP LDLR RAB2B MGAT1 TRAPPC3 CLN3 HECA GOLGA4 ATG9A ERGIC1 OSBPL9 SCAMP2 CHST14 UBA5 FASN MAN1A2 PALS1 NAGPA GOSR2 CLCN3 ATP2C1 TMEM87A STX10 ACBD3 DYM LPCAT1 RAB3B KDELR1 TM9SF2 RAB31 PSEN2 APP SLC35B2 IGF2R YKT6 HERC1 EXT2 SLC30A7 SMPD4 COPZ1 GLG1 AKAP9 RAB13 GOLGA7 GALNT7 LMAN2 ATP7A TMED10 TRIM23 ARF4 MYO18A ABCC5 TMED5 GANAB ARL1 ARFRP1 GIGYF2 MAPRE1 CUX1 TMEM165 CLASP1 COPA MYO6 GORASP1 TMED1 YIF1A CDK5RAP2 PSEN1 MACF1 DHCR24 GOLGB1 LYN CDC50A OCRL RAB43 BPNT2 GDI1 PI4K2A RAB12 NAPG ARFIP1 PKHD1 ROCK1 COPE RAP1GAP CLASP2 SAR1A SDF4 NUCB1 TMF1 STX6 COPB1 ZFYVE1 GBP1 ARF6 TMEM59 USO1 TMED3 SCFD1 RAB39B COPB2 OSBPL11 GAK PICALM COPG1 GLCE SCAMP1 CUL3 ZFPL1 ARF1 GALNT1 GOLPH3L RHOBTB3 SNX1 PRNP EGFR ERGIC3 COPG2 RAB9A SEC22B YIPF4

Column: 41592_2024_2517_MOESM3_ESM.xlsx-Mitochondria-Gene_names
Genes (497): MRPS24 NDUFA2 STOML2 ALKBH7 DDX1 PIN4 SFXN1 SLC25A40 VRK2 ATP5F1B SLC25A11 HSP90AA1 HUWE1 FAM162A MRPL53 SLC25A15 MRPL22 ATAD3A ARMC1 NDUFB1 COA1 TYMS NDUFB4 ATP5MG TIMM23 PRKCD DNAJC11 UQCC2 SCCPDH AK6 NDUFA7 RHOT2 MTX1 MRPL54 NENF YME1L1 MRPS21 ATP5IF1 MRPS10 ATP7B HAX1 SLC25A28 DIP2A TP53 HSD17B10 SFXN2 MT-CO2 MICU1 C1QBP MRPS26 BPHL CAT MRPL55 ATG4B VDAC2 MRPL20 MT-ND5 TXN2 MRPL46 NDUFA8 MPV17 MRPL10 MRPL11 TIMM13 MRPL44 SRC SDHC TUSC2 CHCHD10 AIP ACADM TIGAR NDUFS4 MRPL32 TRAP1 KLC2 MRPL28 NDUFAF4 MRPS18B MTCH1 SORD PARL ERAL1 MRPS14 OGDH PYCR1 ROMO1 GOLPH3 HTRA2 GLDC FKBP8 SCP2 OGT UQCC1 UQCR10 FECH TMEM11 HIGD1A MTOR SLC25A12 NDUFB3 ATP5F1D HSD17B8 MRPL4 MRPL19 TIMM29 COX11 GCAT CHCHD3 TOMM6 HK2 DHODH CLPP TMEM14A NUBPL CISD1 COX5A SYNE2 NDUFA5 CYRIB PARK7 TUFM MRPL21 TOMM34 MTCH2 SLC35F6 CHCHD1 NDUFA6 NDUFA9 MRPL23 GADD45GIP1 MRPL18 DNM1 MRPS15 HCCS CPOX UQCRFS1 TIMM50 ACSS3 PPIF BCL2L13 AURKAIP1 COX20 MRPS35 COQ5 TMEM14C VPS13C LRRK2 PGAM5 FLAD1 ARMCX3 CYCS NRDC XPNPEP3 SLC25A22 SCO2 ATP5MK CC2D1A ATP5MF TOMM20 ABCB6 MRPL48 CLU APOOL MRPS31 COA3 ACADVL ZFYVE1 ATAD3B PRDX5 ISCU ATP5PD TMEM135 ATP5F1A SLC25A10 PNPLA8 MRPL38 COQ9 ATP5PO MRPS28 NDUFB10 ABCB10 DHX30 CHCHD6 YRDC MRPS16 COX7A2 COQ7 TAMM41 HSPD1 MRPL52 RAB32 PMPCA CS HINT2 RALA TSPO CPT2 NME4 CAVIN1 USP30 IMMT ECI2 DNM1L MGARP UQCRC2 MRPL47 ATP5PB TMEM126B HSPE1 MRPL33 GSR MRPL49 SCO1 NIPSNAP2 TRIM27 PSAP ACSL1 MRPL41 ACBD3 FEN1 SLC25A24 PRKACA SPNS1 COX16 ABCB7 DLAT NDUFA10 AGK UBIAD1 OXA1L PNPT1 AIFM1 NDUFA11 MTERF3 BNIP1 DNAJC19 PHB2 ATP5MC3 CYC1 VDAC3 DNAJA3 RPS3 SDHA TIMM22 ALDH18A1 ABCB8 ACSL4 OPA1 MRPL15 MCU RNF5 HSDL1 MRS2 ATAD1 PANK2 VDAC1 NDUFB6 TMEM126A MTHFD1L NDUFS2 LETM1 COXFA4 NDUFV2 PRKCA LRPPRC NDUFV1 BLTP1 CYB5R3 NOA1 WARS2 NDUFB7 PPP1CC RDH13 MT-CYB FDXR TOMM70 MRPL34 MRPL16 NDUFAF2 NDUFA12 GOT2 SDHD CLIC4 MDH2 FOXRED1 NLN SLC25A1 MRPL51 NDUFAF3 MT-ATP6 WDR26 MRPL3 TMEM65 TOMM40 CISD2 NNT POLDIP2 MAOA DAP3 COQ3 LYRM7 MRPS9 GHITM TMEM70 CFAP410 MPV17L2 ACAD9 PREP SLC25A3 ACACB DLST MRPS27 NDUFS6 PRDX3 PTPMT1 HSPA9 COX4I1 SOD2 NDUFS5 BBC3 MRPL24 GUF1 EXD2 TIMMDC1 RHOT1 TIMM17B BCS1L COQ8A MRPL40 MICU2 PI4K2A ACSF3 FUNDC2 MRPS2 ACSL3 DLD TIMM44 EXOG RMDN3 KARS1 MRPS25 QTRT1 MRPL12 BID PISD L2HGDH MIGA1 SUCLG2 MRPS17 MFF MT-CO1 MFN2 BAK1 SLC25A21 HSPA1L ATG9A ECSIT MRPL45 CCDC51 FUNDC1 APOO COX7A2L ABHD6 SLC25A13 MRPS11 GRPEL1 SLC27A3 VPS13A ATP5ME AFG3L2 MRPS7 MTX2 PPA2 MRPL13 MT-ND4 MFN1 DEGS1 CYB5B SLC44A1 AASS SFXN3 MRPS18A SLC25A5 MRPL37 SDHB TOMM22 MRPS23 NDUFAF1 RCC1L BLTP2 SLC25A19 LDHB PDHB ATP5F1C BRI3BP LONP1 DDX21 TOMM7 MRPL17 SMDT1 SFXN4 CHDH RAP1GDS1 NDUFS1 ARL2 MRPL50 FLVCR1 SLC25A6 NDUFA13 SLC11A2 HIGD2A MRPL58 MRPL14 NAXE HADHA COX6C MTFP1 HADHB TARDBP SLC25A20 MRPL2 CLPX MT-ND2 MRPS22 FADS1 KGD4 MRPS18C COX15 MUL1 GRPEL2 GPD2 MRPS5 MTPAP MRPL9 MRPS34 ETFDH NDUFS7 PPOX ABCE1 NDUFB9 MRPL1 HK1 UQCC3 PGRMC1 MRPL43 FIS1 MPC2 UQCRQ UQCRB NDUFS8 NRP1 PTCD3 VAT1 COX6A1 MT-ND1 DHFR2 PTRH2 PMPCB CDK1 PARG SAMM50 DYNLL1 PRNP DIABLO ME2 MRPS30 TMEM177 RAB7A AKAP1 CKMT1A GDAP1 ACAA2 SURF1 MRPL39 MAVS NDUFS3 MYO19 MGST1 SLC30A9 PPP2R2B TIMM17A BAX MCL1 DNAJA1 TMX2 UQCRC1 SLC39A9 GLUL ACAD11 SLC25A4 ECH1 SHMT2 COASY MRPS6 MTG1 CPT1A

Column: 41592_2024_2517_MOESM3_ESM.xlsx-Lysosome-Gene_names
Genes (103): VAMP8 TMEM9 CLN5 HEXA RAB7A INSR PRCP MTOR CTSZ GRN CALR SLC38A9 LAMTOR2 PIP4P1 ABCB6 LAMTOR1 PCYOX1 SLC39A14 CTSD SLC35F6 LRRK2 KLC2 ATP6AP2 VPS13C GLB1 SEC13 ANKRD27 TPP1 RPTOR M6PR LAMP2 ABHD6 LAMTOR5 WDR48 UNC13D SLC3A2 CLCN3 LAMP1 LRRC8A MFSD8 PPT2 GBA1 TMEM165 CD63 VMA22 MAN2B1 KIF5B PPT1 LMBRD1 TMEM63A TM9SF1 SEH1L ABCD4 VPS18 SLC11A2 LDLR TMEM59 TMEM106B SORT1 LRBA VTI1B PSAP CHID1 LAMTOR4 HEXB NPC2 VAMP7 SCARB2 ATP6V0D1 CTSB TRIM23 CLCN7 TMEM192 RNF13 GLMP VPS13A GAA UNC93B1 MEAK7 SPAG9 CTSC SPNS1 PRDX6 CTSA ATP6V0D2 OCRL GNB4 SLC7A5 SQSTM1 NPC1 GNB1 FUCA1 TLR7 RAB39A ACP2 PLD3 ATP6V1A CLN3 MINAR2 RDH14 NEU1 RAB12 OSTM1

Column: 41592_2024_2517_MOESM3_ESM.xlsx-Autophagosome-Gene_names
Genes (21): UBQLN1 CLN3 RAB23 SQSTM1 ATP6AP2 MYO6 ATG9A LAMP2 TM9SF1 HTT TEX264 PIK3C3 AUP1 TMEM230 UBQLN2 SNAP29 RAB12 RAB7A VPS18 PIK3R4 ATG4B

Column: 41592_2024_2517_MOESM3_ESM.xlsx-Inner_Nuclear_Membrane-Gene_names
Genes (76): LYPLA1 MYOF SUN1 NUP50 NUP93 SPAST TMEM147 EGFR NUP153 TMEM109 CLIC1 RNF13 ZMPSTE24 DHX37 POM121C MACO1 SLC75A1 EI24 TXLNG SUN2 ATP2A3 NUP107 OSBPL8 TOR1AIP2 NUP54 NUP205 VAPA NUP98 TMEM201 RANBP2 NOC4L TMPO ERBIN TOR1AIP1 PAFAH1B1 OSBPL3 SYNE1 CLCC1 SORT1 LEMD3 RBM15 DNAJB12 TOR1A LRPPRC NUP42 CEPT1 NUP85 TMX4 LBR INTS2 TMEM43 NUP155 NUP210 TPR HAX1 GNAQ UBE2I NDC1 NUTF2 QRICH2 CDK4 NUP35 EMD SIGMAR1 DNAJB14 INTS1 LEMD2 DNAJC1 ATP1B4 NUP58 RRP12 MTDH SEPHS1 QSOX2 SYNE2 TMEM97

Column: 41592_2024_2517_MOESM3_ESM.xlsx-Nuclear_Envelope-Gene_names
Genes (110): OSBPL3 NUCB2 NUP133 HAX1 TPR OSBPL8 CHMP4B CDK4 CLIC1 TMEM43 LEMD2 SORT1 LMNB2 NUP98 UBXN4 NUP85 EGFR NRP1 NUP50 LMNA SEH1L NUP62 NUP107 TMEM97 TXLNG QRICH2 VAPA AAAS ERBIN ANXA11 NUP155 RRP12 NOC4L ABCF1 NUP58 TNPO3 BANF1 QSOX2 ZMPSTE24 RBM15 RANBP2 TMEM201 SLC75A1 POM121C TMPO TOR1A SUN1 DNAJB12 NUP54 NUP35 PAFAH1B1 LRPPRC IST1 PGRMC2 RANGAP1 DNAJC1 NUP205 SMPD4 ATP2A3 MTA1 INTS2 TMEM109 CEPT1 GNAQ INTS1 NDC1 EI24 CETN2 MTDH TOR1AIP1 SYNE1 ATRAID GLE1 MACO1 TMEM147 SPAST EMD VRK2 EBP TMEM33 LBR RAN SUN2 MYOF TMX4 SEC13 DNAJB14 SYNE2 LEMD3 DST LMNB1 LYPLA1 GHDC SIGMAR1 ATP1B4 RNF13 TOR1AIP2 NUP153 DCTN1 NUP42 NUTF2 LRRC59 NUP188 KPNB1 NUP93 CHMP2A DHX37 NUP210 CLCC1 SEPHS1

Column: 41592_2024_2517_MOESM3_ESM.xlsx-Endosome-Gene_names
Genes (129): SNX27 PI4K2B RAB8A LAMTOR3 VPS18 ATG9A LAMP2 RAB11A SNX2 ANXA1 UBE2D3 CLN3 CMTM6 FIG4 NPC1 VPS26A PSEN1 ATP7A PLD3 EPS15 SLC9A6 SNX1 PACSIN2 RAB5B PLIN3 CHMP6 RAB10 GNPNAT1 VTA1 RAB7A CLCN3 NDFIP2 RAB11B ABCB6 VPS4B YIPF1 EHD1 VPS13A SH3GL1 ATP11C RAP2B TMEM59 EGFR SNX6 HGS RNF13 MITD1 VPS29 CHMP2B SUN2 RAB13 SLC38A9 YIPF2 CHMP1A SNX25 ATP13A3 ZFYVE16 SPG21 OCRL VPS28 VAC14 TSG101 SLC46A1 ATP6AP2 ABHD6 DNAJC13 ARF6 LLGL1 SLC11A2 VTI1B VAMP7 EEA1 SCAMP2 HTT RAB4A SORT1 VAMP8 RAB5A OSBPL9 TMEM9 ITM2B SCAMP1 RUFY1 PIP4P1 TM9SF2 VPS45 ABHD17B CD63 PRAF2 GOLIM4 ATP6V0A2 RAB17 RAP2A STX6 WLS STEAP3 LAMP1 RAB14 RAB23 ABCC5 CHMP2A LAMTOR1 TMEM106B EHD4 RAB5C LAMTOR2 WASHC2C NDFIP1 OSBPL11 CORO1C CHMP5 NCDN VPS13C VPS25 STARD3 RAB12 MMGT1 ANKFY1 CHMP4B IGF2R RAB21 TMEM165 STX12 ITCH MON2 SLC39A14 SNX5 TOM1 STX7

Column: 41592_2024_2517_MOESM3_ESM.xlsx-Peroxisome-Gene_names
Genes (33): PEX11G PAF1 ACAD11 PEX11B PEX3 MAVS MFF FAR1 ACSL1 SCP2 PNPLA8 ABCD3 ECI2 SLC27A2 CAT SLC25A17 GNPAT PEX16 DNM1L PRDX5 AGPS TTC1 FIS1 PEX14 PXMP2 TMEM135 MUL1 ACBD5 ACSL4 ACSL3 ECH1 ABCD2 ATAD1
